Paper: PMC8102391 (part 1 of 2)
Source: Rummagene, which extracts columns of genes from supplementary tables. Genes are given as human symbols even where the study used another organism, and not in the table's order.

Column: NIHMS1686442-supplement-Supplementary_Tables.xlsx-IPA_UR_ILC1vsILC3-Unnamed_2
Caption: if they had no history of cardiovascular or liver disease, diabetes, or immunological disorder. (**Supplementary Table 1**)
Genes (798): AATF, ABCB7, ABCG1, ACAT1, ACKR2, ACTL6A, ADAM10, ADAM21, ADAM8, ADAM9, ADAMTS12, ADCYAP1, ADGRL2, ADM, ADORA2A, ADORA3, AFAP1, AGT, AHI1, AHR, AIMP1, AKT1, AKT2, ALB, ALKBH5, ALOX5, AMBN, AMPH, ANGPT1, ANGPT2, ANK2, ANKRD13C, ANXA1, AP2A1, APOE, APP, AQP11, AQP3, AR, ARFGEF2, ARID3B, ARID5A, ARL16, ARNT, ARRB2, ARRDC3, ARSA, ASAH1, ASPN, ATF1, ATF4, ATG12, ATG7, ATP6AP2, ATP6V0A2, ATP8A2, ATXN2, AVP, BACE1, BACH1, BAK1, BAX, BCL10, BCL2, BCL2L11, BCL6, BCL6B, BDKRB1, BDNF, BRAF, BRD2, BTK, BTNL2, C1QTNF6, C3, C3AR1, C5, CACNA1C, CACTIN, CALCA, CAMP, CAPN3, CAPNS1, CARD11, CASP9, CBFA2T3, CBFB, CC2D1A, CCDC134, CCL11, CCL18, CCL2, CCL3, CCL3L3, CCL5, CCN1, CCNB1, CCR2, CCR5, CD14, CD2, CD226, CD24, CD244, CD274, CD28, CD2AP, CD38, CD3E, CD4, CD40, CD40LG, CD44, CD5, CD55, CD5L, CD69, CD80, CD86, CD8A, CDH17, CDKN2A, CDX2, CEBPA, CEBPD, CEBPE, CERK, CFL1, CHCHD2, CHUK, CIITA, CISH, CLCN3, CLDN2, CLDN7, CLEC11A, CLEC2A, CLEC4G, CLEC4M, CLEC7A, CLIC4, CNDP2, CNGB3, COL18A1, COL1A2, COL4A1, CORT, CREB1, CREBBP, CREM, CRP, CRTAM, CSF1, CSF2, CSF3, CSK, CSTB, CTLA4, CTNNB1, CTSG, CTSS, CUL4B, CUX1, CXCL10, CXCL11, CXCL12, CXCL2, CXCL3, CXCL8, DAB2, DAXX, DCC, DCN, DCTN4, DES, DICER1, DISC1, DLC1, DNMT1, DUSP1, DYSF, E2F1, EBF2, EBI3, EDN1, EDNRA, EEF1A1, EFNA2, EFNA3, EFNA4, EFNA5, EGF, EGFR, EGLN1, EGR1, EGR2, EGR3, EHD1, EIF2AK2, EIF2AK4, EIF3M, EIF4EBP1, ELAVL1, ELF4, ELMO1, EOMES, EP300, EPO, ERBB2, ERBB3, ERCC6, ERG, ESR1, ESR2, ETS1, ETV5, EZH2, F2, FAIM2, FAS, FASLG, FBLN5, FBXL5, FBXO44, FCER1G, FCGR2A, FCGR2B, FDPS, FDX2, FDXR, FEM1A, FES, FGF10, FGF2, FGF21, FHL2, FILIP1, FLT1, FLT3LG, FLT4, FN1, FOLR1, FOS, FOSB, FOXO1, FOXO3, FOXO4, FOXP3, FRK, FTL, FTMT, FYN, GAL3ST1, GAPDH, GAS7, GATA1, GATA2, GATA3, GFI1, GFRA1, GGN, GGT7, GH1, GJB6, GJC1, GLI1, GLI2, GMFG, GNA15, GNAI3, GNAZ, GNL3L, GNLY, GPER1, GPR17, GPR34, GPR39, GPS2, GPX1, GSC, GSDMB, HBB, HDAC5, HDGF, HERC5, HGF, HIVEP3, HNF4A, HNRNPL, HNRNPLL, HOMER3, HOXA11, HOXA3, HOXA9, HPGDS, HRAS, HSD11B1, HSF1, HSPA4, HSPA5, HSPB2, ICAM1, ICAM5, ICOS, ID2, ID3, IFI16, IFIH1, IFNA2, IFNA4, IFNAR1, IFNB1, IFNG, IFNGR1, IFNL1, IFNLR1, IGF1, IGF1R, IGFBP1, IGFBP3, IKBKB, IKBKG, IKZF1, IKZF2, IL10, IL10RA, IL11RA, IL12A, IL12B, IL13, IL15, IL15RA, IL17A, IL17F, IL18, IL1A, IL1B, IL2, IL21, IL22, IL22RA2, IL24, IL27, IL2RA, IL2RG, IL3, IL31RA, IL32, IL33, IL4, IL5, IL6, IL6ST, IL7, IL9, IL9R, ILK, INSIG1, IRAK3, IRF1, IRF2, IRF3, IRF4, IRF5, IRF7, ISCU, ITGA7, ITGA9, ITGAM, ITGAX, ITGB2, ITGB8, ITK, JAG1, JAG2, JAK2, JUN, JUND, KAT2B, KDM5A, KDM6B, KIT, KITLG, KL, KLF10, KLF11, KLF2, KLF4, KLRB1, KLRC2, KLRD1, KMT2D, KMT5B, KRAS, KRT17, L2HGDH, LAMA4, LAMA5, LAMB1, LAMP1, LAPTM4B, LASP1, LCK, LCN2, LDB1, LEP, LEPR, LGALS12, LGALS8, LHX1, LILRB1, LIMS2, LITAF, LMNB1, LMO2, LRP1, LRP8, LSP1, LTA, LTBP1, LTBP4, LYN, MAP2K1, MAP2K4, MAP2K7, MAP3K1, MAP3K7, MAP4K1, MAPK1, MAPK14, MAPK3, MAPK8, MAPK9, MAPT, MAVS, MAX, MBP, MBTD1, MCF2, MCOLN2, MDC1, MDK, MECP2, MEF2A, MGAT5, MIF, MLANA, MMP1, MMP13, MMP2, MMP9, MOG, MRC1, MRGPRX2, MRTFA, MRTFB, MSC, MTDH, MTOR, MTPN, MYBL2, MYC, MYCN, MYD88, MYOC, MZF1, NAB1, NAMPT, NANOG, NBN, NCF1, NCOA2, NCOR2, NCR1, NCR2, NCR3, NET1, NFATC1, NFATC2, NFE2L2, NFIC, NFKB1, NFKBIA, NFKBIB, NGF, NHERF1, NKX2-3, NKX3-1, NLRC5, NLRP12, NLRP3, NLRX1, NME3, NOD1, NODAL, NOS2, NOTCH1, NPFF, NPLOC4, NQO1, NR1H2, NR1H3, NR3C1, NR3C2, NRAS, NRG1, NRP2, NSUN6, NUBP1, NXF1, OGA, OPRD1, OPRM1, OSM, P2RX7, P2RY12, PACS2, PAEP, PAF1, PAG1, PAK2, PALLD, PAX3, PAXIP1, PDCD1, PDCD10, PDE4B, PDPK1, PELP1, PGR, PHLDA1, PIGR, PIK3CA, PIK3CG, PIM1, PIM2, PIWIL4, PJA1, PKP2, PLA2G10, PLAA, PLAUR, PLCD1, PLP2, POLR3G, POU5F1, PPARG, PPIF, PPM1A, PPP2CA, PPP3CA, PPP4C, PPT1, PRCP, PRDM1, PRDM4, PRKAG3, PRKCA, PRKCD, PRKCE, PRKCQ, PRKCZ, PRKD1, PRL, PRMT1, PRPF4, PSEN1, PSG1, PSMB11, PTEN, PTGDS, PTGES, PTGS1, PTGS2, PTK2B, PTPN1, PTPN6, PTPRC, PTPRCAP, PTPRJ, PTX3, PURA, RAB1A, RAC1, RAC2, RAD9A, RAF1, RAP1B, RAPGEF3, RARA, RARB, RASSF1, RASSF10, RC3H1, RCE1, RDH8, RELA, RET, RFX5, RFXANK, RFXAP, RGS10, RHO, RHOA, RHOH, RHOJ, RIGI, RNASE1, RNASE2, RNF31, RNH1, RPSA, RRP1B, RUBCN, RUNX1, RUNX3, RXRA, RXRB, S100A1, S1PR2, SAA1, SAFB, SAFB2, SAMSN1, SASH1, SATB1, SCGB1A1, SDC4, SELL, SEMA4A, SERPINA3, SERPINB7, SERPINE2, SERPINF1, SFTPA1, SFTPC, SH3RF1, SIGLEC1, SIGLEC10, SIPA1, SLC1A5, SLC40A1, SLC48A1, SLC4A5, SLC9A3, SLC9A9, SLPI, SMAD2, SMAD3, SMAD4, SMARCA2, SMARCA4, SMARCC2, SMPD1, SNAI1, SNAPC5, SND1, SOCS3, SOD1, SOS1, SOS2, SOX10, SOX11, SOX2, SOX4, SP1, SP110, SPHK2, SPI1, SPIB, SPP1, SRF, SRSF6, SS18, SSBP1, ST6GALNAC1, ST8SIA4, STAT1, STAT2, STAT3, STAT4, STAT5A, STAT6, STING1, STK38L, STRA6, STXBP4, SYK, SYVN1, TAC1, TAF4, TAF4B, TAL1, TAPBP, TBK1, TBX21, TBXA2R, TCF12, TCF3, TCF4, TCF7L2, TERT, TET2, TFAP2A, TFAP2C, TFAP2D, TFRC, TGFA, TGFB1, TGM2, THBS1, THY1, TIA1, TICAM1, TICAM2, TIMP3, TIRAP, TLN1, TLN2, TLR2, TLR3, TLR4, TLR5, TLR7, TLR9, TMSB4X, TNC, TNF, TNFAIP3, TNFRSF1A, TNFRSF8, TNFRSF9, TNFSF10, TNFSF11, TNFSF14, TNKS, TNKS2, TNNI3, TONSL, TOX2, TP53, TPP2, TPPP3, TRAF2, TRAF3, TRB, TREM1, TRIB2, TRIL, TRIM24, TRIM28, TRIM8, TRPM7, TRPV2, TSC1, TSC2, TSC22D3, TSLP, TUBB1, TWIST1, TWIST2, TXK, TYR, TYROBP, UFD1, ULBP1, ULBP2, USP18, USP22, VCAN, VCL, VCP, VDR, VEGFA, VIM, VIP, VIPR1, VIPR2, VPS18, VTCN1, VTN, WASF1, WIF1, WNT3A, WT1, XAF1, XBP1, XPC, ZBED6, ZBTB16, ZBTB7B, ZC3H12A, ZEB2, ZFPM1, ZMPSTE24, ZNF106, ZNF652, ZYX

Column: NIHMS1686442-supplement-Supplementary_Tables.xlsx-Module_Score_Genes-Supplementary_data_table_9_Gene_lists_utilized_to_create_module_scores_for_Monocyte_and_Neutrophil_populations
Caption: if they had no history of cardiovascular or liver disease, diabetes, or immunological disorder. (**Supplementary Table 1**)
Genes (31): APLP2, CD14, CD36, CLEC4E, CLEC7A, CSF3R, CTSD, CYP1B1, DPYD, EREG, FCN1, FPR1, IL1B, LYZ, MCEMP1, NAIP, NCF1, PLAUR, PLBD1, QPCT, RNASE2, RNASE6, S100A12, S100A8, S100A9, SELL, SLC2A3, THBS1, TREM1, VCAN, VNN2

Column: NIHMS1686442-supplement-Supplementary_Tables.xlsx-Module_Score_Genes-Unnamed_1
Caption: if they had no history of cardiovascular or liver disease, diabetes, or immunological disorder. (**Supplementary Table 1**)
Genes (23): ABI3, ADA, ADGRE2, C19orf38, CD79B, CDKN1C, EVL, FCGR3A, HES4, HMOX1, IFITM3, LILRA1, LILRA5, LILRB1, LILRB2, LRRC25, MS4A4A, MTSS1, RHOC, SIDT2, SIGLEC10, TCF7L2, WARS1

Column: NIHMS1686442-supplement-Supplementary_Tables.xlsx-Module_Score_Genes-Unnamed_2
Caption: if they had no history of cardiovascular or liver disease, diabetes, or immunological disorder. (**Supplementary Table 1**)
Genes (43): ACP2, ASAP3, C1QC, CAMK1, CD14, CD300C, CD74, COTL1, CSK, E2F2, EPB41L3, FBP1, GBP1, GBP4, GPA33, GPBAR1, HLA-DPB1, HLA-DRA, IFI30, ISOC2, LILRA3, LYZ, MARCKSL1, MERTK, MGLL, MTHFD2, NKG7, NR1H3, PLAC8, PLVAP, POFUT1, RGL1, S100A10, S100A8, SASH1, SECISBP2L, SLC29A1, SLC2A8, SNX5, TGM2, TIMP1, TUBA1B, ZNF703

Column: NIHMS1686442-supplement-Supplementary_Tables.xlsx-Module_Score_Genes-Unnamed_3
Caption: if they had no history of cardiovascular or liver disease, diabetes, or immunological disorder. (**Supplementary Table 1**)
Genes (75): ACSL1, ADGRE3, ADGRG3, ALPL, ANP32A, ANXA3, APOBEC3A, AQP9, BTNL8, C5AR1, CCR3, CD300LF, CDA, CFP, CHI3L1, CLC, CLEC4E, CLEC7A, CMTM2, CREB5, CSF3R, CXCL1, CXCL8, CXCR1, CXCR2, CYP4F3, ELAPOR1, FCAR, FCGR2A, FCGR3B, FFAR2, FPR1, FPR2, G0S2, GCA, HBB, IFITM2, IGSF6, IL1R2, KCNJ15, KRT23, LILRA2, LRRK2, MAK, MANSC1, MBOAT7, MGAM, MSRB1, MXD1, NCF1, NFE2, NR4A2, P2RY13, PI3, PILRA, PPBP, PROK2, PTGS2, QPCT, RGL4, S100A12, S100A8, S100P, SELL, SERPINA1, SIRPB1, SOD2, STEAP4, TLR8, TMEM154, TNFAIP6, TNFRSF10C, TREM1, TYMP, VNN2

Column: NIHMS1686442-supplement-Supplementary_Tables.xlsx-IPA_UR_IMvsPVM-Unnamed_2
Caption: if they had no history of cardiovascular or liver disease, diabetes, or immunological disorder. (**Supplementary Table 1**)
Genes (1962): A2M, A4GALT, ABCA1, ABCA7, ABCB4, ABCB7, ABCD1, ABCD2, ABCG1, ABRAXAS2, ACE2, ACKR1, ACO1, ACOD1, ACOX1, ACP1, ACSL4, ACTN4, ACVRL1, ADA, ADAM15, ADAM17, ADAMTS12, ADAMTS9, ADCYAP1, ADGRF5, ADGRG1, ADIPOQ, ADIPOR1, ADM, ADM2, ADORA2A, ADORA2B, ADORA3, ADRA1A, ADRA1B, ADRA1D, ADRB2, ADRB3, AFAP1L2, AFP, AGER, AGPAT2, AGR2, AGT, AGTR1, AGTRAP, AHR, AHSG, AIM2, AIMP1, AK1, AKAP10, AKAP13, AKT1, AKT2, AKT3, ALB, ALDH1A2, ALKBH1, ALKBH5, ALOX12, ALOX15, ALOX5, AMBN, AMBP, ANGPT1, ANGPT2, ANKRD17, ANKRD42, ANPEP, ANTXR2, ANXA1, ANXA2, ANXA7, AOPEP, APAF1, APC, APCS, APEX1, APOA1, APOD, APOE, APOH, APOL1, APP, AR, AREG, ARF6, ARG1, ARHGAP21, ARHGAP31, ARHGEF25, ARNT, ARNT2, ARRB2, ASCC1, ASH1L, ASH2L, ASXL1, ASXL2, ATF1, ATF2, ATF3, ATF4, ATF6, ATF6B, ATG16L1, ATG5, ATG7, ATIC, ATM, ATN1, ATP1A1, ATP1A2, ATP2B2, ATP6V0A2, ATP8A2, ATXN2, AVP, AXIN1, AXL, AZGP1, B2M, B3GNT2, B4GALNT1, B4GALT6, BACH1, BACH2, BAG1, BAG2, BAG4, BAK1, BAP1, BARX2, BAX, BCAP31, BCAR1, BCL10, BCL11B, BCL2, BCL2A1, BCL2L1, BCL2L11, BCL3, BCL6, BCR, BDNF, BGN, BHLHE40, BICC1, BID, BIRC2, BIRC3, BIRC5, BLVRA, BMI1, BMP10, BMP15, BMP2, BMP6, BMP7, BMPR2, BMX, BNIP3L, BPI, BPIFA1, BPIFB1, BRAF, BRCA1, BRD2, BRD4, BRD7, BSCL2, BSG, BTC, BTG2, BTK, BTNL2, BTRC, BUD23, C1QA, C1QTNF1, C1QTNF6, C3, C3AR1, C5, C5AR1, C5AR2, C6, C7, C9, CAB39L, CACNA1A, CACNA1C, CALCA, CALR, CAMK2G, CAMK4, CAMP, CAPN2, CAPN3, CARD14, CARD8, CARD9, CARM1, CASP1, CASP2, CASP4, CASP6, CASP7, CASP8, CASR, CAT, CAV1, CBFB, CBL, CBLB, CBLC, CBX5, CBX7, CCAR1, CCK, CCL11, CCL15, CCL2, CCL22, CCL3, CCL4, CCL5, CCN1, CCN2, CCN5, CCND1, CCR2, CCR5, CD14, CD151, CD160, CD163, CD180, CD2, CD200, CD209, CD24, CD247, CD274, CD28, CD300LD, CD300LF, CD36, CD38, CD3E, CD4, CD40, CD40LG, CD44, CD5, CD70, CD74, CD80, CD86, CD99, CDC73, CDH1, CDH11, CDK19, CDK5, CDK5R1, CDK8, CDK9, CDKN1A, CDKN1B, CDKN2A, CEACAM21, CEACAM5, CEACAM6, CEACAM7, CEBPA, CEBPB, CEBPD, CEBPE, CEBPG, CELA1, CELF1, CERK, CERS5, CES1, CETP, CFB, CFL1, CFLAR, CFTR, CGA, CGAS, CHADL, CHCHD4, CHD1, CHD3, CHD4, CHI3L1, CHIA, CHRM1, CHRM3, CHRM4, CHRNA1, CHRNA7, CHUK, CIC, CIITA, CIP2A, CIRBP, CISH, CITED2, CLCN5, CLDN1, CLDN2, CLDN7, CLEC10A, CLEC11A, CLEC1B, CLEC4D, CLEC4E, CLEC6A, CLEC7A, CLIC4, CLOCK, CLPP, CLU, CMA1, CNBP, CNGA3, CNGB3, CNR1, CNR2, CNTF, CNTFR, COCH, COL18A1, COL3A1, COL4A3, COMMD1, COP1, COPA, COPS5, CORT, CPB2, CRADD, CRBN, CREB1, CREB3, CREB3L4, CREBBP, CREBZF, CREM, CRH, CRHR2, CRIP2, CRP, CRTC1, CRY1, CRY2, CSF1, CSF1R, CSF2, CSF2RA, CSF2RB, CSF3, CSF3R, CSK, CSNK2A1, CSRP3, CST3, CST5, CSTB, CTBP1, CTCF, CTF1, CTLA4, CTNNB1, CTNND1, CTSB, CTSC, CTSD, CTSE, CTSG, CTSK, CTSS, CTSZ, CUEDC2, CUZD1, CX3CL1, CX3CR1, CXCL1, CXCL10, CXCL12, CXCL16, CXCL2, CXCL3, CXCL6, CXCL8, CXCL9, CXCR2, CXCR4, CYB5R4, CYBA, CYBB, CYLD, CYP27B1, CYP2C8, CYP2E1, CYP2J2, CYP4A11, CYP4F2, CYP4V2, CYP7A1, CYSLTR1, DAB2, DAB2IP, DACH1, DAP3, DAPK1, DCN, DCX, DDB2, DDIT3, DDX17, DDX21, DDX5, DEF6, DEK, DEPTOR, DGCR8, DGKH, DHCR7, DHPS, DHX9, DIABLO, DICER1, DLK1, DLL4, DLST, DMD, DMP1, DNAJA3, DNAJC3, DNASE2, DNMT3A, DOCK8, DOT1L, DPH5, DPP4, DRAP1, DRD1, DRD2, DUSP1, DUSP14, DYSF, E2F1, E2F4, EAF2, EBF1, EBI3, ECM1, ECSIT, EDEM1, EDN1, EDN3, EDNRA, EDNRB, EFEMP1, EFNA1, EFNA2, EFNA5, EGF, EGFL7, EGFR, EGLN1, EGLN3, EGR1, EGR2, EGR3, EHF, EHHADH, EHMT1, EIF2AK1, EIF2AK2, EIF2AK3, EIF2AK4, EIF3M, EIF4E, EIF4EBP1, EIF4EBP2, EIF4G2, ELANE, ELAVL1, ELF1, ELF3, ELF4, ELK1, ELK3, ELK4, ELL2, ELN, ELP1, ENG, ENTPD1, EP300, EPAS1, EPCAM, EPHA4, EPHB1, EPHX2, EPO, ERBB2, ERBB3, ERBB4, ERC1, ERCC3, ERCC4, EREG, ERG, ERN1, ERN2, ERO1A, ESR1, ESR2, ESRRA, ESRRG, ETS1, ETS2, ETV4, ETV5, EZH2, EZR, F10, F13A1, F2, F2R, F2RL1, F2RL3, F3, F7, FAAH, FABP4, FABP5, FADD, FAM3B, FANCC, FAS, FASLG, FASN, FAT1, FBXO25, FBXO32, FBXO42, FBXW7, FCER1G, FCGR1A, FCGR2A, FCGR2B, FEM1A, FES, FEV, FFAR3, FFAR4, FGA, FGF1, FGF10, FGF13, FGF19, FGF2, FGF21, FGF4, FGF7, FGF8, FGFR1, FGFR2, FGG, FH, FHL2, FICD, FKBP8, FLCN, FLI1, FLT1, FLT3, FLT3LG, FLT4, FMN2, FMR1, FN1, FOLR1, FOS, FOSB, FOSL1, FOXA2, FOXC2, FOXL2, FOXM1, FOXO1, FOXO3, FOXO4, FOXP1, FOXP3, FPR2, FRAT1, FRK, FST, FSTL1, FTH1, FTMT, FYN, FZD8, GAB1, GADD45A, GALNT6, GALP, GAPDH, GAS2L3, GAS6, GAST, GATA1, GATA2, GATA3, GATA4, GATAD2A, GATAD2B, GATM, GCG, GCH1, GCLC, GCLM, GCNT1, GDF15, GDF2, GDF9, GDNF, GFI1, GFRA2, GH1, GH2, GHR, GHRL, GHSR, GJA1, GJB1, GLI1, GLI2, GLI3, GLRX, GLS, GMFG, GNA12, GNA13, GNA14, GNA15, GNAI2, GNAI3, GNAQ, GNB1, GNB2, GNRH1, GNRH2, GPC1, GPER1, GPI, GPNMB, GPR132, GPR32, GPR68, GPS1, GPS2, GPX1, GRB10, GRK2, GRM5, GRN, GRP, GSK3B, GTF2B, GTF2I, GTF3A, GUSB, GZMA, H1-2, H2AX, H3C14, HAMP, HAND2, HAS1, HAS2, HBB, HBEGF, HBP1, HCAR1, HCK, HDAC1, HDAC10, HDAC2, HDAC3, HDAC4, HDAC5, HDAC6, HECTD3, HES1, HGF, HHEX, HIF1A, HIF1AN, HIF3A, HIPK2, HIRA, HK2, HLA-A, HLX, HMGA1, HMGA2, HMGB1, HMGB2, HMGN1, HMGN2, HMOX1, HNF1B, HNF4A, HNRNPA1, HNRNPA2B1, HNRNPAB, HNRNPD, HNRNPK, HNRNPU, HOXA10, HOXA13, HOXA3, HOXA5, HOXA9, HOXB7, HOXB9, HOXC6, HOXD10, HPSE, HRAS, HRG, HRH3, HS6ST1, HS6ST2, HSD11B1, HSD17B4, HSF1, HSF2, HSP90AA1, HSP90B1, HSPA5, HSPA9, HSPB1, HSPB2, HSPB3, HSPB6, HSPB8, HSPD1, HSPG2, HTR7, HTT, ICAM1, ICOS, ID1, ID2, ID3, IDH1, IDH2, IDO1, IFI16, IFI30, IFIH1, IFNA2, IFNA4, IFNAR1, IFNB1, IFNE, IFNG, IFNGR1, IFNK, IFNL1, IFNL3, IFNLR1, IFRD1, IGF1, IGF1R, IGF2, IGF2BP1, IGFBP3, IGL, IHH, IKBKB, IKBKE, IKBKG, IKZF1, IKZF2, IKZF3, IL10, IL10RA, IL10RB, IL11, IL11RA, IL12A, IL12B, IL13, IL13RA2, IL15, IL15RA, IL17A, IL17B, IL17C, IL17D, IL17F, IL17RA, IL18, IL18BP, IL18R1, IL18RAP, IL19, IL1A, IL1B, IL1R1, IL1R2, IL1RAP, IL1RN, IL2, IL20RA, IL21, IL22, IL22RA1, IL23A, IL24, IL25, IL26, IL27, IL27RA, IL2RA, IL2RB, IL2RG, IL3, IL32, IL33, IL33R, IL36A, IL36B, IL36G, IL36R, IL36RN, IL37, IL4, IL4I1, IL4R, IL5, IL6, IL6R, IL6ST, IL7, IL9R, ILK, INAVA, INHA, INHBA, INPP5D, INS, INSIG1, INSIG2, INSR, INTS11, IPMK, IRAK1, IRAK1BP1, IRAK2, IRAK3, IRAK4, IREB2, IRF1, IRF2, IRF3, IRF4, IRF5, IRF6, IRF7, IRF8, IRF9, IRS1, IRS2, ISL1, ITCH, ITGA1, ITGA3, ITGA4, ITGA5, ITGA6, ITGA9, ITGAM, ITGAV, ITGAX, ITGB1, ITGB2, ITGB3, ITGB4, ITK, JAG2, JAK1, JAK2, JAK3, JUN, JUNB, JUND, KAT2A, KAT2B, KCNA3, KCNE3, KCNIP3, KCNK2, KCNN4, KDM1A, KDM5A, KDM5B, KDM8, KDR, KEAP1, KHSRP, KIDINS220, KISS1, KIT, KITLG, KL, KLB, KLF11, KLF17, KLF2, KLF3, KLF4, KLF5, KLF6, KLHL21, KLK5, KLK8, KLKB1, KMT2C, KMT5B, KNG1, KRAS, KRIT1, KRT17, KRT19, KRT5, L2HGDH, L3MBTL2, LAMA4, LAMC1, LAMP2, LAMTOR1, LAMTOR5, LARP1, LASP1, LAT2, LBP, LCAT, LCK, LCN2, LDB1, LDHB, LDLR, LECT2, LEF1, LEP, LEPR, LGALS1, LGALS3, LGALS8, LGR4, LIF, LILRA2, LILRB1, LILRB3, LILRB4, LIMA1, LIPE, LIPG, LITAF, LLGL2, LMNB1, LMO2, LONP1, LOXL2, LPAR1, LPAR2, LPAR3, LPCAT1, LPIN1, LPL, LRP1, LRP2, LRP5, LRP6, LRPAP1, LRPPRC, LRRC19, LTA, LTB4R, LTB4R2, LTBR, LUM, LY6E, LY96, LYL1, LYN, LYZ, MACROH2A1, MAF, MAFB, MALSU1, MALT1, MAML1, MAP2K1, MAP2K2, MAP2K3, MAP2K4, MAP2K5, MAP2K6, MAP2K7, MAP3K1, MAP3K14, MAP3K3, MAP3K5, MAP3K7, MAP3K8, MAP4, MAPK1, MAPK10, MAPK11, MAPK12, MAPK13, MAPK14, MAPK3, MAPK7, MAPK8, MAPK9, MAPKAPK2, MAPKAPK5, MAPT, MARCHF3, MARCO, MARK2, MAS1, MASTL, MAT1A, MAVS, MAX, MB, MBD2, MBD3, MBP, MBTD1, MBTPS1, MC4R, MCAM, MDGA2, MDK, MDM2, MDM4, MECP2, MED1, MED12, MEF2C, MEF2D, MEFV, MEMO1, MEOX2, MEP1A, MERTK, MET, METRNL, METTL3, MFN2, MFSD2A, MICU1, MIF, MITF, MKNK1, MLXIPL, MLYCD, MMP1, MMP12, MMP14, MMP2, MMP3, MMP8, MMP9, MNT, MOG, MPZ, MRAS, MRPL12, MRPL14, MRTFA, MRTFB, MSI2, MSLN, MSR1, MST1, MST1R, MSTN, MTA1, MTG1, MTOR, MTPN, MTTP, MUC1, MUC2, MVP, MXD1, MYB, MYC, MYCBP, MYCBP2, MYCL, MYCN, MYD88, MYOC, MYOCD, MYOD1, MYRF, N4BP1, NAA10, NAA30, NAB2, NAMPT, NANOG, NBEAL2, NCF1, NCOA1, NCOA2, NCOA3, NCOR1, NCOR2, NCR2, NCSTN, NDFIP1, NDRG1, NDUFA13, NEDD9, NEFL, NEIL2, NEK6, NELFB, NEUROG1, NF1, NF2, NFAT5, NFATC1, NFATC2, NFATC3, NFE2L2, NFIL3, NFKB1, NFKB2, NFKBIA, NFKBIB, NFKBID, NFKBIE, NFKBIZ, NFYA, NFYB, NGF, NGFR, NHERF1, NIPBL, NKX2-1, NKX2-3, NKX3-1, NLN, NLRC3, NLRC4, NLRC5, NLRP11, NLRP12, NLRP3, NLRX1, NMB, NME1, NMU, NOD1, NOD2, NODAL, NOG, NOS1, NOS2, NOS3, NOSTRIN, NOTCH1, NOTCH3, NOX1, NOX4, NPC1, NPC2, NPFF, NPLOC4, NPM1, NPPA, NPPB, NPY, NQO1, NQO2, NR1D1, NR1H2, NR1H3, NR1H4, NR1I3, NR3C1, NR3C2, NR4A1, NR4A2, NR4A3, NR5A2, NRAS, NRBP2, NRF1, NRG1, NRG2, NRIP1, NRP1, NRP2, NRTN, NSD1, NSD2, NSUN3, NSUN6, NTN1, NTRK1, NTRK2, NTS, NUCB2, NUMBL, NUPR1, NXF1, ODC1, OGA, OGG1, OLR1, ONECUT1, OPA1, OPRK1, OPRM1, ORM1, ORMDL3, OSBPL8, OSCAR, OSM, OSMR, OSTM1, OTUD7B, OXT, P2RX4, P2RX7, P2RY1, P2RY2, P2RY4, PADI2, PAF1, PAK1, PAK2, PAPOLA, PARK7, PARP1, PARP2, PARP9, PARPBP, PAX3, PAX5, PBK, PCGF2, PCSK1, PCSK9, PCYT1A, PDCD1, PDCD10, PDCD4, PDE5A, PDE6B, PDE8A, PDGFB, PDGFC, PDK1, PDK2, PDK4, PDLIM2, PDPK1, PDX1, PEA15, PEBP1, PECAM1, PELI1, PELI2, PELP1, PEMT, PENK, PF4, PFDN6, PFKFB3, PFN1, PGF, PGR, PHB1, PHLPP1, PI3, PIAS2, PIAS3, PIAS4, PIEZO1, PIK3CG, PIK3R1, PIKFYVE, PILRA, PILRB, PIM1, PIMREG, PIN1, PIP5K1B, PKD1, PKIA, PKM, PKNOX2, PLA2G10, PLA2G2A, PLA2G2D, PLA2G2E, PLA2G4A, PLA2G5, PLA2G6, PLA2R1, PLAA, PLAT, PLAU, PLAUR, PLCE1, PLCG1, PLCG2, PLD1, PLG, PLK1, PLK2, PLK4, PLN, PLP1, PLTP, PML, PMP22, PNPT1, PODXL, POLG, POLR2A, POLR3G, POMC, PON1, PON2, POR, POSTN, POU2AF1, POU2F1, POU2F2, POU5F1, PPARA, PPARD, PPARG, PPARGC1A, PPARGC1B, PPIF, PPIG, PPM1B, PPP1R14B, PPP1R15A, PPP1R1B, PPP2CA, PPP2R5C, PPP3CA, PPRC1, PRDM1, PRDM5, PRDX1, PRF1, PRKAA1, PRKAA2, PRKAB1, PRKAB2, PRKAG3, PRKCA, PRKCB, PRKCD, PRKCE, PRKCI, PRKCQ, PRKCZ, PRKD1, PRKDC, PRKG1, PRKN, PRKRA, PRL, PRMT1, PRNP, PROC, PROCR, PROK1, PROK2, PROS1, PRSS8, PRTN3, PSAP, PSEN1, PSEN2, PSMB10, PSMB11, PSMB8, PSMB9, PSMD10, PSMD4, PTAFR, PTBP1, PTBP3, PTEN, PTGDR, PTGER1, PTGER2, PTGER4, PTGES, PTGES3, PTGIR, PTGS1, PTGS2, PTH, PTHLH, PTK2, PTK2B, PTP4A1, PTP4A3, PTPA, PTPN1, PTPN11, PTPN22, PTPN3, PTPN6, PTPRE, PTPRJ, PTPRR, PTX3, PYCARD, QKI, RAB11FIP3, RAB1B, RAB7A, RAB7B, RAC1, RAC2, RAD21, RAF1, RALA, RAMP3, RANBP9, RAPGEF3, RARA, RARB, RARG, RARRES2, RASGRF1, RASSF1, RASSF5, RB1, RBCK1, RBL1, RBL2, RBM3, RBM5, RBP4, RBPJ, RC3H1, RCAN1, RCE1, REL, RELA, RELB, REN, RET, RETN, RETNLB, RFX4, RFXANK, RFXAP, RGMB, RGS1, RGS10, RGS2, RHEB, RHO, RHOA, RHOB, RHOC, RICTOR, RIGI, RING1, RIPK1, RIPK2, RIPK3, RLIM, RLN2, RNASE1, RNASE2, RNASEH1, RNASEH2A, RNASEL, RND3, RNF139, RNF187, RNF20, RNF31, RNF5, ROCK2, ROR1, RORA, RORC, RPL22, RPRD1A, RPS15, RPS3, RPS6KA3, RPS6KA4, RPS6KA5, RPS6KB1, RPSA, RPTOR, RRM2, RRP1B, RSF1, RTKN, RTN4, RUBCN, RUNX1, RUNX2, RUNX3, RXRA, RXRB, RYR1, S100A10, S100A4, S100A6, S100A7, S100A8, S100A9, S100P, S1PR1, S1PR2, S1PR3, SAA1, SAFB, SAFB2, SAMHD1, SAMSN1, SART1, SASH1, SAT1, SATB1, SAV1, SBDS, SCAP, SCARB1, SCD, SCGB1A1, SDC1, SDC4, SDCBP, SEL1L, SELE, SELENOS, SELP, SELPLG, SEMA3F, SEMA7A, SENP1, SENP5, SENP6, SENP7, SERPINA1, SERPINB3, SERPINB7, SERPIND1, SERPINE1, SERPINE2, SERPINF1, SERPING1, SETD2, SF1, SFN, SFRP1, SFTPA1, SFTPD, SGPP1, SGPP2, SH3KBP1, SH3TC2, SHARPIN, SHC1, SIGIRR, SIM1, SIN3A, SIN3B, SIRPA, SIRT1, SIRT3, SIRT6, SKIL, SKP2, SLC12A6, SLC13A1, SLC16A2, SLC16A3, SLC29A1, SLC30A7, SLC7A2, SLC9A1, SLPI, SMAD1, SMAD2, SMAD3, SMAD4, SMAD7, SMARCA4, SMARCB1, SMC3, SMCR8, SMPD1, SMPD2, SMPD3, SMURF2, SMYD1, SNAI1, SNAI2, SNCA, SND1, SOAT1, SOCS1, SOCS2, SOCS3, SOCS6, SOD1, SOD2, SOX2, SOX4, SP1, SP100, SP110, SP3, SP4, SPATA2, SPDEF, SPHK1, SPHK2, SPI1, SPIB, SPIC, SPON2, SPP1, SPRY2, SPTLC2, SPZ1, SQSTM1, SRA1, SRC, SREBF1, SREBF2, SRF, SRPK1, SRSF1, SRSF3, SRSF5, SS18, SSB, SSPN, SST, ST14, ST6GAL1, ST6GALNAC1, ST8SIA1, STAR, STAT1, STAT2, STAT3, STAT4, STAT5A, STAT5B, STAT6, STAU1, STIM1, STING1, STK11, STK38, STK4, STK40, STOX1, STS, STUB1, STX11, SULT1E1, SUMO2, SURF1, SYK, SYVN1, TAB1, TAB2, TAC1, TAC4, TACR1, TAF1, TAF10, TAF12, TAF4, TAF4B, TAF6, TAF9, TAL1, TANK, TAOK2, TAP1, TBK1, TBP, TBX2, TBX5, TCF12, TCF3, TCF4, TCF7L2, TCHP, TCIM, TCIRG1, TCL1A, TCOF1, TEAD4, TEK, TERT, TET1, TET2, TF, TFAP2A, TFAP2C, TFAP4, TFE3, TFEB, TFEC, TFF3, TFPI2, TFRC, TG, TGFA, TGFB1, TGFB1I1, TGFB2, TGFB3, TGFBR1, TGFBR2, TGIF1, TGM2, THBD, THBS1, THRA, THRB, TIA1, TIAM1, TICAM1, TICAM2, TIFA, TIGAR, TIMP1, TIMP3, TIPE2, TIRAP, TLE1, TLE3, TLR1, TLR10, TLR2, TLR3, TLR4, TLR5, TLR6, TLR7, TLR8, TLR9, TMBIM1, TMBIM6, TMEM9B, TNC, TNF, TNFAIP2, TNFAIP3, TNFAIP6, TNFAIP8, TNFRSF10A, TNFRSF10B, TNFRSF11A, TNFRSF11B, TNFRSF13C, TNFRSF18, TNFRSF1A, TNFRSF1B, TNFRSF25, TNFRSF6B, TNFRSF8, TNFRSF9, TNFSF10, TNFSF11, TNFSF12, TNFSF13B, TNFSF14, TNFSF15, TNFSF9, TNIP1, TNIP3, TNK1, TOLLIP, TP53, TP53BP2, TP63, TP73, TPM1, TPM3, TPR, TPSD1, TPSG1, TRADD, TRAF1, TRAF2, TRAF3, TRAF3IP2, TRAF5, TRAF6, TRAF7, TRAIP, TRAP1, TREM1, TREM2, TRG, TRIB2, TRIL, TRIM24, TRIM38, TRIM58, TRIM59, TRPA1, TRPM2, TRPM8, TRPV1, TRPV4, TSC1, TSC2, TSC22D1, TSC22D3, TSHZ3, TSLP, TSPO, TUG1, TWIST1, TWIST2, TWNK, TWSG1, TXN, TXNDC5, TXNIP, TXNRD1, TYK2, TYRO3, TYROBP, UACA, UBA1, UBE2I, UCHL1, UCN, UCN2, UCP1, UCP2, UFD1, ULBP1, UNC5B, UPF1, UPF2, USE1, USP18, USP19, USP22, UXT, VAV1, VAV2, VAV3, VBP1, VCAM1, VCAN, VCP, VDR, VEGFA, VEGFD, VHL, VIP, VIPR1, VLDLR, VTN, WARS1, WBP2, WFS1, WIF1, WNT3A, WNT5A, WRN, WSB1, WT1, WWOX, WWP2, WWTR1, XBP1, XDH, XIAP, XPA, XRCC5, XRCC6, XRN2, YAP1, YBX1, YWHAZ, YY1, ZAP70, ZBED1, ZBED2, ZBED6, ZBTB16, ZBTB17, ZBTB20, ZBTB33, ZBTB48, ZBTB7A, ZBTB7B, ZC3H12A, ZC3H12C, ZC3H14, ZDHHC2, ZEB1, ZFHX3, ZFP36, ZFPM1, ZMIZ1, ZMIZ2, ZMPSTE24, ZMYND10, ZNF106, ZNF148, ZNF281, ZNF300, ZNF366, ZNF395, ZNF467, ZXDC, ZYX
